Paper: PMC11599701
Source: Rummagene, which extracts columns of genes from supplementary tables. Genes are given as human symbols even where the study used another organism, and not in the table's order.

Column: 12672_2024_1615_MOESM1_ESM.xlsx-S1-14_centrosome_genes
Genes (14): CEP120, CEP135, CEP152, CEP295, CEP63, CETN1, CPAP, PLK4, POC1B, POC5, RTTN, SASS6, SPICE1, STIL

Column: 12672_2024_1615_MOESM1_ESM.xlsx-S2-296_prognostic_related_centrosome_genes
Genes (296): AGMAT, AIMP2, ANLN, ANP32E, ARHGAP11A, ARHGEF39, ASF1B, ASPM, ATAD2, ATIC, AUNIP, AURKA, AURKB, BIRC5, BLM, BMAL2, BORA, BRCA1, BRCA2, BRI3BP, BRIP1, BUB1, BUB1B, BYSL, CBX3, CCDC137, CCDC34, CCNA2, CCNB1, CCNB2, CCNE1, CCNF, CCT3, CCT5, CCT6A, CDC20, CDC25A, CDC25C, CDC45, CDC6, CDC7, CDCA2, CDCA3, CDCA4, CDCA5, CDCA8, CDH24, CDK1, CDKN3, CDT1, CENPA, CENPE, CENPF, CENPH, CENPI, CENPK, CENPL, CENPM, CENPN, CENPO, CENPU, CENPW, CEP55, CHAF1A, CHAF1B, CHEK1, CIP2A, CKAP2, CKAP2L, CKAP4, CKS1B, CKS2, CLSPN, CTSV, DARS2, DBF4, DCAF13, DEPDC1, DEPDC1B, DKC1, DLGAP5, DNA2, DONSON, DSCC1, DSP, DTL, DTYMK, E2F7, E2F8, ECT2, EEF1AKMT4, EIF4EBP1, ELOVL6, EME1, ERCC6L, ERO1A, ESCO2, ESPL1, EXO1, FAAP24, FAM111B, FANCA, FANCB, FANCD2, FANCI, FASTKD4, FEN1, FGD1, FIGNL1, FIRRM, FKBP4, FOXM1, GAPDH, GARS1, GEN1, GGH, GINS1, GINS2, GINS4, GMNN, GNG4, GNPNAT1, GPI, GPR19, GPRIN1, GPSM2, GTSE1, H2AX, HASPIN, HDGF, HELLS, HJURP, HMGA1, HMMR, HPRT1, HROB, HSPD1, HSPE1, HYLS1, IGF2BP3, ILF2, INCENP, IQGAP3, JPT1, KIF11, KIF14, KIF15, KIF18A, KIF18B, KIF20A, KIF20B, KIF22, KIF23, KIF2C, KIF4A, KIFC1, KNL1, KNOP1, KNSTRN, KNTC1, KPNA2, LDHA, LMNB1, LMNB2, MAD2L1, MCM10, MCM2, MCM4, MCM6, MCM7, MCM8, MELK, MELTF, MIS18A, MIX23, MKI67, MRGBP, MRPL3, MTBP, MTFR2, MTHFD2, MYBL2, MYL6B, MYO19, NCAPD2, NCAPG, NCAPG2, NCAPH, NDC1, NDC80, NEIL3, NEK2, NETO2, NLN, NME1, NSUN2, NUF2, OIP5, ORC1, ORC6, P3H4, PAICS, PAQR4, PARPBP, PBK, PCLAF, PCNA, PDCD2L, PFKP, PFN2, PIMREG, PKMYT1, PLK1, PLK4, PLOD2, PMAIP1, POC1A, POLE2, POLQ, POLR1G, PPAT, PPIF, PRR11, PSPH, PSRC1, PTTG1, PUS1, RAB3B, RACGAP1, RAD51, RAD51AP1, RAD54L, RCC1, RCCD1, RDM1, RECQL4, RFC4, RMI2, RPL39L, RPP40, RRM2, RUMY2, RUMY4, SACK1D, SAPCD2, SASS6, SCML2, SELENOI, SFXN1, SGO1, SGO2, SHCBP1, SKA1, SKA3, SLC2A1, SLC7A5, SPAG5, SPATS2, SPC24, SPC25, SPDL1, SRM, STIL, SUV39H2, TACC3, TBC1D31, TEDC2, TESMIN, TICRR, TIMELESS, TK1, TONSL, TOP2A, TPI1, TPX2, TRIB3, TRIM59, TRIP13, TROAP, TTK, TUBG1, TYMS, UBE2C, UBE2S, UBE2T, UCK2, UHRF1, WASF1, WDHD1, WDR12, WDR62, WDR76, XRCC2, ZNF367, ZWILCH, ZWINT
